Gene lists read by software from the paper's tables and supplementary files (Rummagene). Names were converted to human gene symbols, whatever the organism studied; row order is not kept.

Genes (109): UACA TUBB SH3BGRL3 BAG6 USP48 PPIP5K2 SHISA5 RAB25 SERPINB8 ZDHHC5 LLGL2 SH3GL1 MBOAT7 RUVBL1 TMSB4X PSMD5 CPNE8 ACTB AGPAT2 GABARAP UBL5 PLBD2 TUBA4A VEZT YPEL3 PKP3 PSMB5 S100A11 MAN2B1 YBX3 PLP2 GTF2I UBR5 UTP6 LY6G6C BANF1 TMEM54 NUDT12 TMEM147 ATP6V0D1 MIER1 VPS13D GCC2 UBE2V1 ATP6AP1 GNB2 SCNN1A DSTN NBEAL1 PKP1 RPS15 CFL1 MAPK1 HSF1 MYL9 SUCLG2 ABHD17A YTHDC2 TPI1 LYPD3 ADAM15 ZNF750 FAM13A DNM2 GOLGB1 RPL36 HSPB1 PKM CLPTM1 SENP7 FAR1 SLC35D2 RPL10 CCDC186 GNB1 TMSB10 KDR TECR RHOG CEACAM19 DNAJB1 HCFC1 HGS JUNB EFNA3 VASN PAXBP1 CCAR1 SLC25A39 RPL18A MDM4 ZDHHC3 CENPE PSMB6 MALL PPP2R1A CNIH1 EGLN3 COX8A NAA60 HK1 APBB2 SH3GLB2 PRPF8 CAPNS1 SREBF2 ETHE1 TARDBP KRT14
Column: 12864_2016_2935_MOESM3_ESM.docx-0-Gene_symbol

Paper: PMC4979190
